Gene lists read by software from the paper's tables and supplementary files (Rummagene). Names were converted to human gene symbols, whatever the organism studied; row order is not kept.

Genes (151): AAR2, ABHD6, ACBD4, ACOX2, ADAM11, ADCYAP1R1, AEN, AQP1, ARF4, ASB16, ATXN7L3, B3GNT4, BCL7A, BICC1, C1QL1, C8orf48, CALCA, CALCB, CCDC43, CFAP251, CFAP73, CKS2, CLDN23, CLIP1, CNPY1, CYP2R1, DBF4B, DCAKD, DDX54, DENND6A, DET1, DGKH, DIABLO, DLC1, DLGAP4, DNASE1L3, DRC10, DSN1, DTX1, EFTUD2, ENY2, EPB41L1, FAM171A2, FLNB, FMNL1, FZD2, GASK1B, GFAP, GHRH, GHRHR, GJC1, GPATCH8, GRN, HEXIM1, HEXIM2, HIGD1B, HPD, HROB, HTR5A, INSC, INSIG1, ISG20, ITGA2B, ITPRID1, KBTBD6, KCTD6, KDM2B, KIF18B, KNTC1, LHX5, LMBR1, LONRF1, LRRC43, MAP3K14, MEIOC, MFHAS1, MINDY4, MLXIP, MORN3, MROH8, MRPL46, MRPS11, MTCL2, MTRF1, MYL9, NAA16, NDRG3, NEUROD6, NMT1, NOM1, NUDCD1, OAS2, ORAI1, PAXIP1, PDE12, PDE1C, PDE3B, PDHB, PHYHIPL, PLBD2, PLCD3, PPP1R17, PRAG1, PSMD9, PTPN11, PXK, RASAL1, RBL1, RBM19, RBM33, RGCC, RHOF, RITA1, RNF32, RNF34, RPH3A, RPN2, RPP14, RSRC2, RUNDC3A, RXFP1, S1PR3, SAMHD1, SDS, SDSL, SECISBP2, SEMA4D, SETD1B, SHC3, SHH, SLA2, SLC25A39, SLC4A1, SLC8B1, SLMAP, SPATA32, TGIF2, TGIF2-RAB5IF, TLDC2, TMEM120B, TMEM144, TMEM74, TMUB2, TPCN1, TRHR, TRMT9B, UBE3C, UBTF, VWA8, WBP4, ZCCHC8
Column: 41598_2018_31427_MOESM2_ESM.xlsx-Table_S1a_Gene_Ann_CHL__fat-Unnamed_9
Caption: in common were suggestively associated (p < 5E-04) with CHL_fat and CHL_milk, respectably (Table **S1**)  Table S1

Genes (212): ADCK5, ADGRB1, AEN, AFG2A, AK8, ALPK1, AP1AR, ARC, ARHGAP39, ARHGEF1, ARHGEF26, ARL5B, ATP1A3, BARHL1, BBS12, BDH2, BICC1, BOP1, C8orf33, C8orf82, CADM4, CAMSAP1, CARD14, CATSPERQ, CBX4, CCDC166, CCDC40, CCDC7, CCDC82, CD177, CD79A, CDH13, CEL, CENPE, CFAP73, CFAP77, CLDN23, CNFN, COMMD5, CPSF1, CXCL17, CYC1, DDX31, DDX54, DEDD2, DENND3, DET1, DGAT1, DGKH, DMRTC2, DRC10, DTX1, EIF4A3, ENDOV, ERF, ETHE1, EXOSC4, FAM241A, FOXH1, GAA, GASK1B, GBGT1, GFI1B, GFUS, GLT6D1, GML, GPAA1, GPR20, GPT, GRIK5, GRINA, GSDMD, GSR, GTF2E2, GTF3C4, GTF3C5, HGH1, HSBP1, HSF1, IL2, IL21, IRGC, IRGQ, ISG20, ITGB1, JRKL, KBTBD6, KCNT1, KIFC2, LARP7, LCN9, LHX5, LRRC14, LRRC24, LY6D, LY6E, LY6H, LY6K, LYNX1, LYPD2, LYPD3, LYPD4, MAF1, MAFA, MAML2, MAPK15, MBTPS1, MEGF8, MFHAS1, MROH1, MROH6, MRPL46, MRPS11, MTRF1, NAA16, NAPRT, NECAB2, NEUROG2, NPTX1, NRBP2, NRP1, NUDT6, OAS2, OBP2B, OPLAH, OSGIN1, PAEP, PAFAH1B3, PARP10, PHLDB3, PHYHIPL, PINLYP, PLAUR, PLBD2, PLEC, POU2F2, PPP1R16A, PPP1R3B, PPP2CB, PRR19, PSCA, PTP4A3, PTPN11, PUF60, PURG, PYCR3, RABAC1, RALGDS, RASAL1, RBM19, RBPMS, RECQL4, RGCC, RHPN1, RITA1, RPH3A, RPTOR, RXFP1, SACK1H, SASH1, SCRIB, SCRT1, SCX, SDS, SDSL, SGSH, SHARPIN, SLC26A11, SLC33A2, SLC38A8, SLC39A4, SLC45A4, SLC8B1, SLURP1, SMG9, SOHLH1, SPACA9, SPATC1, TACR3, TBC1D16, TEX101, TEX15, THEM6, TIFA, TIGD5, TMEM144, TMEM145, TNKS, TONSL, TPCN1, TSC1, TSNARE1, UBAC1, UBXN8, VPS28, VWA8, WBP4, WDR97, WRN, XRCC1, YWHAH, ZC3H3, ZFTRAF1, ZNF16, ZNF34, ZNF428, ZNF526, ZNF574, ZNF575, ZNF576, ZNF623, ZNF7
Column: 41598_2018_31427_MOESM2_ESM.xlsx-Table_S1b_Gene_Anno_CHL_milk-Unnamed_9
Caption: in common were suggestively associated (p < 5E-04) with CHL_fat and CHL_milk, respectably (Table **S1**)  Table S1

Genes (33): AEN, BICC1, CFAP73, DDX54, DET1, DGKH, DRC10, DTX1, GASK1B, ISG20, KBTBD6, LHX5, MRPL46, MRPS11, MTRF1, NAA16, OAS2, PHYHIPL, PLBD2, PTPN11, RASAL1, RBM19, RGCC, RITA1, RPH3A, RXFP1, SDS, SDSL, SLC8B1, TMEM144, TPCN1, VWA8, WBP4
Column: 41598_2018_31427_MOESM2_ESM.xlsx-Table_S1c_common_SNPs_traits-Unnamed_7
Caption: in common were suggestively associated (p < 5E-04) with CHL_fat and CHL_milk, respectably (Table **S1**)  Table S1

Genes (339): AAR2, ABHD6, ACBD4, ACOX2, ADAM11, ADCK5, ADCYAP1R1, ADGRB1, AEN, AFG2A, AK8, ALPK1, AQP1, ARC, ARF4, ARHGAP39, ARHGEF1, ARHGEF26, ARL5B, ASB16, ATP1A3, ATP5MK, ATXN7L3, B3GNT4, BARHL1, BBS12, BCL7A, BDH2, BICC1, BOP1, C1QL1, C8orf33, CADM4, CAMSAP1, CARD14, CATSPERQ, CBX4, CCDC166, CCDC40, CCDC43, CCDC7, CCDC82, CD177, CD79A, CDH13, CEL, CENPE, CFAP251, CFAP73, CFAP77, CIC, CKS2, CLDN23, CLIP1, CNFN, CNPY1, COMMD5, CPSF1, CXCL17, CXXC4, CYC1, CYP2R1, DBF4B, DCAKD, DDX31, DDX54, DEDD2, DENND3, DENND6A, DET1, DGAT1, DGKH, DIABLO, DLC1, DLGAP4, DMRTC2, DNASE1L3, DPP6, DRC10, DSN1, DTX1, EEF1D, EFTUD2, EIF4A3, EN2, ENDOV, ENY2, EPB41L1, ERF, ERI1, ETHE1, EXOSC4, FAM171A2, FAM187A, FBXL6, FGF2, FLNB, FMNL1, FOXH1, FZD2, GAA, GASK1B, GBGT1, GFAP, GFI1B, GFUS, GHRH, GHRHR, GJC1, GLT6D1, GML, GPAA1, GPATCH8, GPR20, GPT, GRIK5, GRINA, GRN, GSDMD, GSK3A, GSR, GTF2E2, GTF3C4, GTF3C5, HEXIM1, HEXIM2, HGH1, HIGD1B, HNRNPF, HPD, HROB, HSBP1, HSF1, HTR5A, IL2, IL21, INSC, INSIG1, IRGC, IRGQ, ISG20, ITGA2B, ITGB1, ITPRID1, JRKL, KBTBD6, KCNT1, KCTD6, KDM2B, KIF18B, KIFC2, KNTC1, LARP7, LCN9, LHX5, LMBR1, LONRF1, LRRC14, LRRC24, LRRC43, LY6D, LY6E, LY6H, LY6K, LYNX1, LYPD2, LYPD3, LYPD4, MAF1, MAFA, MAML2, MAP3K14, MAPK15, MBTPS1, MED1, MEGF8, MEIOC, MFHAS1, MINDY4, MLXIP, MLYCD, MNX1, MORN3, MROH1, MROH5, MROH6, MROH8, MRPL46, MRPS11, MTCL2, MTRF1, MYL9, NAA16, NAPRT, NDRG3, NECAB2, NEUROD6, NEUROG2, NMT1, NOM1, NPTX1, NRBP2, NRP1, NUDCD1, NUDT6, OAS2, OPLAH, ORAI1, OSGIN1, PAFAH1B3, PARP10, PAXIP1, PDE12, PDE1C, PDE3B, PDHB, PHLDB3, PHYHIPL, PINLYP, PKHD1L1, PLAUR, PLBD2, PLCD3, PLEC, POU2F2, PPP1R16A, PPP1R17, PPP1R3B, PPP2CB, PRR19, PSCA, PSMD9, PTP4A3, PTPN11, PUF60, PURG, PXK, PYCR3, RABAC1, RALGDS, RASAL1, RBL1, RBM19, RBM33, RBPMS, RECQL4, RHOF, RHPN1, RITA1, RNF213, RNF32, RNF34, RPH3A, RPL8, RPN2, RPP14, RPS19, RPTOR, RSRC2, RUNDC3A, RXFP1, S1PR3, SACK1H, SAMHD1, SASH1, SCRIB, SCRT1, SCX, SDS, SDSL, SECISBP2, SEMA4D, SETD1B, SGSH, SHARPIN, SHC3, SHH, SLA2, SLC25A39, SLC26A11, SLC33A2, SLC38A8, SLC39A4, SLC45A4, SLC52A1, SLC8B1, SLMAP, SLURP1, SMG9, SOHLH1, SPATA32, SPATC1, TACR3, TBC1D16, TEX101, TEX15, TGIF2, THEM6, TIFA, TIGD5, TLDC2, TMEM120B, TMEM144, TMEM145, TMEM60, TMEM74, TMUB2, TNKS, TONSL, TPCN1, TRHR, TRMT9B, TSC1, TSNARE1, UBAC1, UBE3C, UBTF, UBXN8, VPS28, VPS33A, VWA8, WBP4, WDR97, WRN, XRCC1, YWHAH, ZC3H3, ZCCHC8, ZFTRAF1, ZGRF1, ZNF16, ZNF34, ZNF428, ZNF526, ZNF574, ZNF575, ZNF576, ZNF623, ZNF7
Column: 41598_2018_31427_MOESM5_ESM.xlsx-S4a_RNA_seq_Expr_data-Unnamed_1
Caption: PLBD2, AQP1 and RSRC2 were highly expressed (each with total read counts >10,000) (Table **S4a,b**)  Table S4

Genes (152): AAR2, ABHD6, ACBD4, ACOX2, ADAM11, ADCYAP1R1, AEN, AQP1, ARF4, ASB16, ATXN7L3, B3GNT4, BCL7A, BICC1, C1QL1, CCDC43, CFAP251, CFAP73, CKS2, CLDN23, CLIP1, CNPY1, CYP2R1, DBF4B, DCAKD, DDX54, DENND6A, DET1, DGKH, DIABLO, DLC1, DLGAP4, DNASE1L3, DPP6, DRC10, DSN1, DTX1, EFTUD2, EN2, ENY2, EPB41L1, ERI1, FAM171A2, FAM187A, FLNB, FMNL1, FZD2, GASK1B, GFAP, GHRH, GHRHR, GJC1, GPATCH8, GRN, HEXIM1, HEXIM2, HIGD1B, HPD, HROB, HTR5A, INSC, INSIG1, ISG20, ITGA2B, ITPRID1, KBTBD6, KCTD6, KDM2B, KIF18B, KNTC1, LHX5, LMBR1, LONRF1, LRRC43, MAP3K14, MED1, MEIOC, MFHAS1, MINDY4, MLXIP, MNX1, MORN3, MROH8, MRPL46, MRPS11, MTCL2, MTRF1, MYL9, NAA16, NDRG3, NEUROD6, NMT1, NOM1, NUDCD1, OAS2, ORAI1, PAXIP1, PDE12, PDE1C, PDE3B, PDHB, PHYHIPL, PKHD1L1, PLBD2, PLCD3, PPP1R17, PSMD9, PTPN11, PXK, RASAL1, RBL1, RBM19, RBM33, RHOF, RITA1, RNF32, RNF34, RPH3A, RPN2, RPP14, RSRC2, RUNDC3A, RXFP1, S1PR3, SAMHD1, SDS, SDSL, SECISBP2, SEMA4D, SETD1B, SHC3, SHH, SLA2, SLC25A39, SLC8B1, SLMAP, SPATA32, TGIF2, TLDC2, TMEM120B, TMEM144, TMEM74, TMUB2, TPCN1, TRHR, TRMT9B, UBE3C, UBTF, VPS33A, VWA8, WBP4, ZCCHC8
Column: 41598_2018_31427_MOESM5_ESM.xlsx-Table_S4b_CHL_fat_only-Unnamed_1
Caption: PLBD2, AQP1 and RSRC2 were highly expressed (each with total read counts >10,000) (Table **S4a,b**)  Table S4

Genes (222): ADCK5, ADGRB1, AEN, AFG2A, AK8, ALPK1, ARC, ARHGAP39, ARHGEF1, ARHGEF26, ARL5B, ATP1A3, ATP5MK, BARHL1, BBS12, BDH2, BICC1, BOP1, C8orf33, CADM4, CAMSAP1, CARD14, CATSPERQ, CBX4, CCDC166, CCDC40, CCDC7, CCDC82, CD177, CD79A, CDH13, CEL, CENPE, CFAP73, CFAP77, CIC, CLDN23, CNFN, COMMD5, CPSF1, CXCL17, CXXC4, CYC1, DDX31, DDX54, DEDD2, DENND3, DET1, DGAT1, DGKH, DMRTC2, DRC10, DTX1, EEF1D, EIF4A3, ENDOV, ERF, ERI1, ETHE1, EXOSC4, FBXL6, FGF2, FOXH1, GAA, GASK1B, GBGT1, GFI1B, GFUS, GLT6D1, GML, GPAA1, GPR20, GPT, GRIK5, GRINA, GSDMD, GSK3A, GSR, GTF2E2, GTF3C4, GTF3C5, HGH1, HNRNPF, HSBP1, HSF1, IL2, IL21, IRGC, IRGQ, ISG20, ITGB1, JRKL, KBTBD6, KCNT1, KIFC2, LARP7, LCN9, LHX5, LRRC14, LRRC24, LY6D, LY6E, LY6H, LY6K, LYNX1, LYPD2, LYPD3, LYPD4, MAF1, MAFA, MAML2, MAPK15, MBTPS1, MEGF8, MFHAS1, MLYCD, MROH1, MROH5, MROH6, MRPL46, MRPS11, MTRF1, NAA16, NAPRT, NECAB2, NEUROG2, NPTX1, NRBP2, NRP1, NUDT6, OAS2, OPLAH, OSGIN1, PAFAH1B3, PARP10, PHLDB3, PHYHIPL, PINLYP, PLAUR, PLBD2, PLEC, POU2F2, PPP1R16A, PPP1R3B, PPP2CB, PRR19, PSCA, PTP4A3, PTPN11, PUF60, PURG, PYCR3, RABAC1, RALGDS, RASAL1, RBM19, RBPMS, RECQL4, RHPN1, RITA1, RNF213, RPH3A, RPL8, RPS19, RPTOR, RXFP1, SACK1H, SASH1, SCRIB, SCRT1, SCX, SDS, SDSL, SGSH, SHARPIN, SLC26A11, SLC33A2, SLC38A8, SLC39A4, SLC45A4, SLC52A1, SLC8B1, SLURP1, SMG9, SOHLH1, SPATC1, TACR3, TBC1D16, TEX101, TEX15, THEM6, TIFA, TIGD5, TMEM144, TMEM145, TMEM60, TNKS, TONSL, TPCN1, TSC1, TSNARE1, UBAC1, UBXN8, VPS28, VWA8, WBP4, WDR97, WRN, XRCC1, YWHAH, ZC3H3, ZFTRAF1, ZGRF1, ZNF16, ZNF34, ZNF428, ZNF526, ZNF574, ZNF575, ZNF576, ZNF623, ZNF7
Column: 41598_2018_31427_MOESM5_ESM.xlsx-Table_S4c_CHL_milk_only-Unnamed_1
Caption: PLBD2, AQP1 and RSRC2 were highly expressed (each with total read counts >10,000) (Table **S4a,b**)  Table S4

Paper: PMC6125589
